Gene lists read by software from the paper's tables and supplementary files (Rummagene). Names were converted to human gene symbols, whatever the organism studied; row order is not kept.

Genes (6): C2 C3 C4A C5 C6 C7
Column: main.nxml-Table_3-A

Paper: PMC11112324
